Paper: PMC8441474
Gene lists read by software from the paper's tables and supplementary files (Rummagene). Names were converted to human gene symbols, whatever the organism studied; row order is not kept.

Column: FSN3-9-5198-s001.docx-0-Genes
Caption: carried out for a total of 35 cycles. Primers used are listed in Table **S1**  Supplementary Material  Click here for additional data file
Genes (6): HMGCS1, CYP7A1, GAPDH, IL10, SCD, SREBF1

Column: FSN3-9-5198.nxml--Gene_Name
Caption: between the HCD and OGAG groups based on the transcriptome analysis with RNA‐Seq (Table **2**)  Genes associated with lipid metabolism that were differentially expressed between the HCD and OGAG groups in hepatic tissue using RNA‐seqACSL5FABP6CD36FABP2CYP7A1ABCG5CPT2HMGCRASCDLDLRAPLIN2CYP8B1LDLRBPPARGME1PLTPHMGCS1FAT2ACAT2
Genes (16): ABCG5, PLTP, PPARG, HMGCS1, ME1, CYP7A1, ACAT2, FAT2, CD36, SCD, PLIN2, FABP6, CPT2, CYP8B1, ACSL5, FABP2
